Paper: PMC10770617
Source: Rummagene, which extracts columns of genes from supplementary tables. Genes are given as human symbols even where the study used another organism, and not in the table's order.

Column: mmc1.docx-1-mRNA_TPM
Caption: Supplemental data
Genes (12): ACOT8 ACOX2 AKR1C4 AKR1D1 AMACR BAAT CYP27A1 CYP7B1 CYP8B1 HSD17B4 SCP2 SLC27A5
